Source: Rummagene, which extracts columns of genes from supplementary tables. Genes are given as human symbols even where the study used another organism, and not in the table's order.

Genes (6): BRCA1 CDKN2A DNMT1 GAPDH HDAC1 RASSF1
Column: plants-14-01671.nxml-Table_3-Gene_Names

Paper: PMC12158145
